Gene lists read by software from the paper's tables and supplementary files (Rummagene). Names were converted to human gene symbols, whatever the organism studied; row order is not kept.

Genes (7): MAOA MAOB SLC18A2 GAPDH SLC6A3 SLC29A4 SLC18A1
Column: 12915_2024_1966_MOESM2_ESM.docx-2-Genes

Paper: PMC11304925
